Gene lists read by software from the paper's tables and supplementary files (Rummagene). Names were converted to human gene symbols, whatever the organism studied; row order is not kept.

Genes (597): A1BG, A2M, ABHD14B, ACE, ACTBL2, ACTN3, ADA2, ADAMTS13, ADAMTSL4, ADGRF5, ADH4, ADIPOQ, ADPRS, AFM, AGO2, AGO3, AGT, AHCY, AHSG, AIDA, AKAP9, AKR1C3, AKR7A2, ALB, ALCAM, ALDH7A1, ALDOB, AMBP, AMY2A, ANG, ANGPTL6, ANK2, ANK3, ANP32B, ANPEP, ANTXR2, ANXA11, ANXA3, ANXA7, AOC3, AP2A1, AP2A2, APOA1, APOA4, APOB, APOC1, APOD, APOE, APOF, APOH, APOM, APRT, ARHGDIB, ASL, ASS1, ASXL2, ATIC, ATP1A3, ATP2B2, ATP2B3, ATP6V1B1, AXL, AZGP1, B3GNT2, B4GALT1, BAX, BCHE, BLVRA, BMP2K, BSG, BST1, BTD, C1QA, C1QB, C1QTNF3, C1RL, C1S, C3, C4A, C4B, C4BPA, C4B_2, C7, C8A, C9, CACNA2D1, CAD, CALR, CAMK2B, CAP1, CAPN1, CAPN2, CARM1, CARS1, CAST, CCDC80, CCL18, CCT2, CCT4, CCT6A, CCT7, CCT8, CD109, CD14, CD55, CD58, CD5L, CD93, CDC37, CDH10, CDH13, CDH2, CDH5, CDH6, CDK2, CETP, CFB, CFH, CFHR1, CFHR2, CFI, CFP, CHD6, CHL1, CHORDC1, CIAPIN1, CILP2, CKAP5, CKM, CLU, CNBP, CNDP1, CNP, CNTFR, CNTN1, CNTN3, CNTN4, COASY, COL5A2, COLEC11, COMP, COPS2, COPS3, CORO1A, COTL1, CP, CPB2, CPN1, CPN2, CPNE3, CR2, CRK, CRP, CRTAC1, CRYBG1, CSE1L, CSF1R, CSNK2A1, CTPS2, CTSL, CTSS, CTTN, CUL1, CUL3, CUL4A, CYFIP1, DBH, DCUN1D1, DDB1, DDX1, DDX6, DHX9, DMBT1, DNAH17, DNM3, DNPH1, DPP4, DPYSL3, DSC2, DSG2, DST, DTYMK, DUSP14, EEA1, EFEMP2, EGFR, EHD1, EHD2, EIF1AX, EIF2S1, EIF2S3, EIF3E, EIF3G, EIF4E, ELOB, ENDOD1, ENG, ENO2, ENO3, ENOPH1, ENPEP, EPB41L3, ERAP2, ESD, EXT2, F10, F11, F12, FAH, FAP, FBLN1, FBN1, FCGR2C, FCGR3A, FCGR3B, FCN3, FDPS, FETUB, FGFBP2, FGFR1, FLNA, FLNC, FLOT2, FN1, FOSB, FUCA2, G6PD, GALE, GALNT7, GBE1, GET3, GLIPR2, GLO1, GLRX, GMFB, GMFG, GNB1, GNPDA2, GNPTG, GOT1, GPX3, GSPT1, GSR, GSTM2, GSTO1, H1-2, H1-3, H2AC6, H2BC11, H2BC12, H2BC12L, H2BC13, H2BC15, H2BC21, H2BC3, H2BC5, H2BC9, H3-3A, H3-3B, H6PD, HABP2, HEBP1, HEG1, HGFAC, HGS, HINT1, HLA-C, HMCN1, HNRNPD, HPR, HPX, HRG, HSP90B1, HSPA4, HSPA5, HSPA8, HSPH1, HUWE1, HYOU1, ICAM1, ICAM2, ICAM3, ICOSLG, IGBP1, IGF1, IGF2R, IGFALS, IGFBP3, IGFBP5, IHH, IL1A, IL1R2, IL1RAP, IL6R, IL6ST, ILK, IMPA1, IMPACT, INPP5D, ISOC1, ITGA2, ITGA7, ITGB1, ITGB2, ITIH1, ITIH3, ITIH4, JCHAIN, KCMF1, KDR, KEL, KIF14, KIT, KLK10, KLKB1, KMT2D, KNG1, KPNA4, KPNA6, KPNB1, KRT1, KRT20, KRT4, KRT7, KRT80, L1CAM, LAMB1, LAMP2, LBP, LCAT, LCN2, LGALS3BP, LHPP, LILRA3, LILRB2, LILRB5, LRBA, LRG1, LRP1, LSAMP, LXN, LYZ, MACF1, MAMDC2, MAN1A1, MAN2A1, MAN2A2, MAPK3, MAPRE2, MARCO, MASP1, MASP2, MAT2A, MATN2, MBL2, MCAM, MCTS1, MET, MINDY3, MMRN2, MPST, MRC1, MST1, MTAP, MTHFD1, MVD, MXRA5, MYH10, MYH9, MYL9, MYOC, NACA, NAE1, NAGLU, NAMPT, NANS, NAP1L1, NAP1L4, NAPA, NAPRT, NBAS, NCAM1, NCAM2, NELL2, NME1, NME2, NOTCH2, NOTCH3, NPL, NRBP1, NRDC, NRP2, NUTF2, OGN, OLFM1, OPTN, ORM1, ORM2, OSBP, PAFAH1B2, PAICS, PAK1, PAK2, PAM, PANK2, PARK7, PCBP3, PDGFRB, PDIA3, PDXP, PECAM1, PEPD, PFAS, PFKM, PFKP, PGD, PGLS, PGLYRP1, PGLYRP2, PGP, PIN1, PIN4, PITHD1, PKHD1L1, PKLR, PLA2G7, PLG, PLPBP, PLTP, PLXDC1, PLXDC2, PLXND1, PON1, PON3, PPL, PPM1A, PPP2CA, PPP2CB, PPP2R1A, PRG2, PRG4, PRKACA, PRKAR2A, PRMT5, PROCR, PROS1, PROZ, PRPH, PRPS1, PRSS1, PRUNE1, PSMA1, PSMA5, PSMA6, PSMA7, PSMB4, PSMB5, PSMC1, PSMC5, PSMC6, PSMD14, PSMD3, PSMD4, PSMD9, PSME1, PSME2, PTGES3, PTPA, PTPN11, PTPN6, PTPRF, PTPRG, PTPRJ, PTPRM, PTPRS, PTPRZ1, PVR, PYGL, QARS1, QDPR, QSOX1, RAB11A, RAB11B, RAB14, RAB1B, RAB2A, RAB5A, RAB8A, RAN, RAP1A, RAPGEF2, RARRES2, RARS1, RBP4, RDX, RECK, REG3A, RGS10, RNASE4, RNF123, RNH1, RPIA, RPL11, RPL13A, RPL3, RPL30, RPS27, RPS27A, RPSA, RTN3, RTN4, RUVBL1, S100A8, S100A9, SAA4, SDC1, SEC14L2, SELENOP, SELL, SEMA7A, SERPINA1, SERPINA10, SERPINA3, SERPINA4, SERPINA5, SERPINA6, SERPINA7, SERPINB1, SERPINC1, SERPIND1, SERPINF2, SERPING1, SHBG, SLC25A4, SLC25A5, SLC25A6, SLC3A2, SOD1, SOD2, SSB, SSC5D, STAB1, STMN1, STXBP2, SYNCRIP, SYNE2, TARS1, TCN1, TCN2, TCP1, TES, TF, TFRC, THBS4, THOP1, TIE1, TKFC, TLL1, TMOD1, TNPO1, TNXB, TP53I3, TPM1, TPM2, TPM4, TRIM58, TSKU, TTLL12, TTN, TTR, TXNRD1, UBA52, UBA6, UBB, UBC, UBE2L3, UBE2M, UBE2N, UBE2V2, UCHL3, UGP2, UMOD, USP11, USP15, USP24, USP5, USP9X, VCAM1, VCP, VNN1, VTN, WDR1, WDR77, XPO1, YBX2, YKT6, ZG16B
Column: mmc2.xlsx-Sheet1-Unnamed_1

Paper: PMC11211974
